Gene lists read by software from the paper's tables and supplementary files (Rummagene). Names were converted to human gene symbols, whatever the organism studied; row order is not kept.

Genes (8): APOL2, DEFB131A, IL6, LEP, PYCARD, REG3A, RSAD2, TREML1
Column: v1.xml-Table_2-Abbreviation

Paper: PMC5503466
